Paper: PMC12857601
Source: Rummagene, which extracts columns of genes from supplementary tables. Genes are given as human symbols even where the study used another organism, and not in the table's order.

Column: FSB2-40-e71501-s001.xlsx-Supplementary_Table_S1b-Unnamed_4
Genes (740): A4GNT, ABO, ACVRL1, ADA2, ADAM19, ADCYAP1, ADGRG1, ADGRG2, ADH1B, ADH7, ADM, ADM2, ADPGK, AFAP1L1, AGA, AGRP, AHSG, AIF1L, AK4, AKR1B10, ALPL, AMH, AMIGO1, AMIGO2, AMY1A, AMY2B, ANGPT2, ANKRD27, ANOS1, ANP32B, ANTKMT, ANTXR1, ANXA13, ANXA9, AOC1, APLP2, APMAP, APOA2, APOC3, APOL3, APOM, APTX, ARG2, ARHGAP30, ARL4D, ART4, ARTN, ASAH2, ASB9, ASGR1, ASGR2, ASRGL1, ATF6, ATF6B, ATG4B, ATOX1, ATP1B2, ATP1B4, ATP2A3, AZGP1, B3GAT3, B3GNT8, B4GALT6, BCAM, BCL2L11, BCL2L2, BCL6, BIN1, BMP10, BMP4, BST1, BTN3A3, C11orf87, C16orf54, C18orf32, C1QTNF3, C1QTNF9, C1orf56, C20orf173, C5, C6, CA5A, CABP7, CAMP, CARD18, CASK, CBARP, CBLN4, CBS, CCDC126, CCDC134, CCDC25, CCL1, CCL14, CCL19, CCL8, CCN5, CD14, CD163, CD177, CD2, CD200, CD27, CD274, CD37, CD4, CD48, CD58, CD59, CD5L, CD70, CD72, CD86, CDCP1, CDH11, CDH12, CDH15, CDH3, CDH7, CDHR3, CDKN2B, CDNF, CEACAM8, CFB, CGA, CHIT1, CHST4, CHST9, CLEC2A, CLEC2L, CLEC4C, CLIC5, CLK2, CLN5, CLPS, CLPSL1, CNGA2, CNTN5, CNTNAP5, COL13A1, COL8A1, COLEC12, COMT, COPE, COQ8B, COX6A2, CPB1, CR1, CR2, CREB3L4, CRELD1, CRH, CRHBP, CRIM1, CRISPLD2, CRLF2, CRTAM, CSF1, CST2, CST8, CTNNB1, CTSA, CTSB, CTSS, CX3CL1, CXCL10, CXCL9, CYB5R3, CYTIP, DCLK3, DCP1A, DCTPP1, DCUN1D5, DDR2, DDX46, DEFB108B, DEFB113, DEFB132, DEFB135, DEPP1, DES, DHX58, DLL1, DNAJC18, DNAJC27, DNAJC4, DNASE1L2, DSG1, DTX1, DUSP15, DUSP16, DUSP4, EDN1, EFNA2, EGFLAM, EHBP1, EHMT2, EID3, ELAPOR1, ELL2, ELMO1, EMC1, EMC4, ENG, ENPP2, ENPP7, ENTPD2, EPHA1, EPHA7, EPHB1, EPHB3, EPO, EQTN, ERAP1, ERBB3, ERO1A, ERO1B, ESAM, ESM1, ESRRA, ETHE1, ETS2, EXOSC3, EYS, F3, F9, FAAH2, FABP2, FABP3, FABP4, FABP9, FAM107A, FAM171B, FAM209B, FAM20A, FAM234B, FAM3D, FASLG, FCER1A, FCGR2B, FCGR3B, FCN3, FCRL1, FCRLB, FDCSP, FDX2, FETUB, FGF19, FGFR2, FIG4, FJX1, FLRT3, FLT1, FOLR2, FUT5, GAA, GAL3ST1, GALNT2, GAPDHS, GCG, GDF15, GFRAL, GH2, GHR, GJA8, GLA, GLTPD2, GLYAT, GNPTG, GNRH1, GNS, GOLM1, GOLM2, GORAB, GPC5, GPD1L, GPNMB, GRB7, GREM2, GRID2, GSN, GUCA1A, GUCA2B, GUSB, GXYLT1, GZMA, H2BC21, H2BC26, H6PD, HBEGF, HCAR2, HCN1, HEXB, HGF, HGFAC, HJV, HK3, HLA-G, HMGCR, HPCAL1, HS3ST3B1, HSCB, HSD17B14, HSD17B7, HSPA13, HSPA1A, HSPA1B, HSPA1L, HSPA8, HSPA9, HTN1, HTN3, HTRA2, IARS1, ICAM5, IDH1, IDI2, IDO1, IDUA, IFIT2, IFIT3, IFNA21, IFNA8, IFNAR1, IFNGR1, IFNGR2, IFNW1, IGF2R, IGFBP1, IGFL3, IGFLR1, IGLL1, IGSF11, IL15RA, IL17C, IL17RA, IL17RD, IL18R1, IL19, IL2RA, IL2RB, IL31, IL34, IL36R, IL36RN, IL38, IL3RA, IL5, IL6, INA, ING4, INHBA, INHBC, INS, INSIG1, INSL4, INSL5, INSR, ITCH, ITGA2, ITPKC, JAG1, JAM2, JPH1, JTB, KAZALD1, KCNE3, KCNIP1, KCNIP3, KDR, KDSR, KIR2DL3, KIR2DL5A, KIRREL2, KLB, KLHL13, KLK6, KLRB1, KLRC3, KRT19, KRT20, KRTAP2-4, LAG3, LARGE1, LAYN, LCN1, LCN10, LCN8, LCP1, LDLR, LDOC1, LEFTY2, LEPR, LGALS3BP, LGALS9, LHCGR, LIFR, LILRA2, LILRA4, LILRA5, LILRA6, LILRB3, LILRB4, LIN7A, LOXL2, LRIG1, LRIG3, LRIT2, LRP1, LRP10, LRP12, LRRC24, LRRC32, LRRC3B, LRRC4C, LRTM1, LST1, LTO1, LY9, MAGEA10, MAN1C1, MAN2B2, MANBA, MANSC4, MAP2K2, MAP3K3, MAPK11, MAPKAPK5, MASP1, MB, MECP2, MEOX2, MET, METTL1, MFAP2, MFAP5, MGAT1, MGAT2, MGAT4B, MGAT4C, MICA, MICALL2, MICB, MILR1, MINPP1, MLN, MMP10, MMP12, MMP20, MMP8, MMP9, MPZL2, MRAP2, MREG, MRPL58, MTCP1, MUCL1, MYL3, MYL7, MYOM2, MYOM3, MYORG, MZF1, NAAA, NAALAD2, NADK, NAGLU, NAGPA, NCAM2, NCMAP, NDNF, NDUFB4, NECTIN4, NEFL, NENF, NEO1, NET1, NEU1, NFKBIA, NGF, NIPAL4, NLGN1, NLGN2, NMB, NOTCH2, NPIPB3, NPS, NPTX2, NPW, NQO1, NR1D2, NRG1, NT5E, NTN4, NTRK3, NTS, NUP210L, NXPH1, OBP2B, OCIAD1, OCRL, OSCAR, OSM, OTC, OTOR, PAIP1, PAK4, PAM, PAPPA, PCDHB10, PCDHGA10, PCDHGA12, PCDHGC3, PCSK2, PCSK7, PDCD1, PDE9A, PDGFRB, PENK, PET117, PEX5, PGAM1, PGAM2, PGLYRP1, PHEX, PIEZO1, PIK3C2A, PIM1, PIR, PKD2, PLA2G12B, PLAU, PLG, PLIN3, PLXNA1, PLXNC1, PLXND1, PNLIP, PNOC, PODXL2, POFUT3, POMGNT1, POMGNT2, POSTN, POU2F1, PPIG, PPP1R3B, PPP2R3A, PPP3R2, PPT1, PRCP, PRG2, PROC, PROK2, PRSS8, PRXL2A, PSD2, PSG11, PSMB3, PSMD7, PTCHD3, PTGES3, PTGFRN, PTH, PTP4A1, PTPRJ, PUF60, QPCT, QPCTL, QSOX2, RAB26, RAB27A, RAB7B, RAET1G, RAP2A, RBP4, RCN3, REG3G, RELB, RELL1, REN, RGS8, RHEX, RHOD, RNASE1, RNF146, RNF150, RNF24, ROBO4, RPS6KB1, RSPO2, RSPO3, S100A16, S100Z, SCARA5, SCG5, SCGN, SCIN, SCN2B, SCO1, SCP2D1, SDC3, SECTM1, SELL, SEMA4C, SEMA6A, SEMA6B, SEMA6C, SERPINA10, SERPINA3, SERPIND1, SERPINF2, SERPING1, SERPINH1, SFTPB, SH2D3C, SHANK3, SHBG, SIGLEC1, SIGLEC15, SIGLEC5, SIGLEC9, SIRPA, SIRPB1, SIRT3, SLAMF6, SLC22A16, SLC26A11, SLC30A3, SLC3A1, SLCO5A1, SLITRK4, SLITRK5, SLITRK6, SMPD1, SNX1, SORCS2, SPACA3, SPAG11B, SPAST, SPEF1, SPINK1, SPINK14, SPINK2, SPINK7, SPINT1, SPN, ST3GAL1, ST3GAL6, ST6GALNAC5, ST8SIA3, ST8SIA4, STAP1, STATH, STOML1, STX18, STXBP6, SURF1, SUSD1, SYT5, TAC1, TAC4, TAF10, TAFA3, TAFA4, TAPBP, TCEAL8, TCN2, TCP11, TDO2, TEK, TFF2, TFF3, TFPI2, TFRC, TGM4, THSD1, THSD7A, TIE1, TIMD4, TINAGL1, TJP1, TK1, TLL1, TLR5, TMCC3, TMEM106A, TMEM154, TMEM185A, TMEM52, TMEM9, TMPRSS11B, TMUB2, TNFRSF14, TNFRSF19, TNFRSF1B, TNFRSF4, TNFRSF8, TNFSF15, TNFSF9, TNNI2, TNNI3, TNR, TNS2, TOM1L2, TOPBP1, TOR1AIP1, TPP1, TPSG1, TPST2, TRAF4, TREM2, TREX2, TRIL, TSR3, TTC9B, TYRO3, UMOD, UPK3BL1, UST, VAMP1, VARS1, VAT1, VIM, VNN2, VPS28, VSNL1, WARS1, WFDC10A, WFDC11, WFIKKN1, WNT3A, XG, XXYLT1, ZAP70, ZDHHC14, ZFP91, ZNF180, ZNF415, ZNRF3
